Paper: PMC6328607 (part 14 of 15)
Gene lists read by software from the paper's tables and supplementary files (Rummagene). Names were converted to human gene symbols, whatever the organism studied; row order is not kept.

Column: 41467_2018_7987_MOESM5_ESM.xlsx-Gene-Sets-Unnamed_907
Caption: (Weighted), and Metric for ranking genes (t Test). Values represent the False Discovery Rate (-log**2**)  Supplementary Data 2
Genes (7): VASN, TJAP1, ENKD1, SLC1A3, BCAT1, RECQL4, MCPH1

Column: 41467_2018_7987_MOESM5_ESM.xlsx-Gene-Sets-Unnamed_908
Caption: (Weighted), and Metric for ranking genes (t Test). Values represent the False Discovery Rate (-log**2**)  Supplementary Data 2
Genes (8): SLC25A15, SLC1A4, REEP1, GOLM1, TKT, SLPI, MCTP2, RPL34

Column: 41467_2018_7987_MOESM5_ESM.xlsx-Gene-Sets-Unnamed_909
Caption: (Weighted), and Metric for ranking genes (t Test). Values represent the False Discovery Rate (-log**2**)  Supplementary Data 2
Genes (8): TM4SF19, RFC3, SLC20A1, ALG13, RPS6KA2, MDC1, TMED2, SMAD7

Column: 41467_2018_7987_MOESM5_ESM.xlsx-Gene-Sets-Unnamed_910
Caption: (Weighted), and Metric for ranking genes (t Test). Values represent the False Discovery Rate (-log**2**)  Supplementary Data 2
Genes (8): PWP1, RBM19, TM7SF2, SMC2, SLC25A15, RTN4, MDFIC, RFC4

Column: 41467_2018_7987_MOESM5_ESM.xlsx-Gene-Sets-Unnamed_911
Caption: (Weighted), and Metric for ranking genes (t Test). Values represent the False Discovery Rate (-log**2**)  Supplementary Data 2
Genes (8): HGH1, ME2, SMC4, CTF1, RIPK3, TM7SF3, SLC25A25, RFC5

Column: 41467_2018_7987_MOESM5_ESM.xlsx-Gene-Sets-Unnamed_912
Caption: (Weighted), and Metric for ranking genes (t Test). Values represent the False Discovery Rate (-log**2**)  Supplementary Data 2
Genes (8): SMC6, RFPL1, SLC25A29, MED10, FAM20A, TMC5, TUBB4B, SPRYD4

Column: 41467_2018_7987_MOESM5_ESM.xlsx-Gene-Sets-Unnamed_913
Caption: (Weighted), and Metric for ranking genes (t Test). Values represent the False Discovery Rate (-log**2**)  Supplementary Data 2
Genes (8): SEMA3C, MED8, TMED4, SLC2A14, MPDZ, ILF2, RFT1, SMOC2

Column: 41467_2018_7987_MOESM5_ESM.xlsx-Gene-Sets-Unnamed_914
Caption: (Weighted), and Metric for ranking genes (t Test). Values represent the False Discovery Rate (-log**2**)  Supplementary Data 2
Genes (8): SMPDL3A, MELK, RPF2, SLC2A3, AHCY, RFTN1, ZBTB47, TMEM106B

Column: 41467_2018_7987_MOESM5_ESM.xlsx-Gene-Sets-Unnamed_915
Caption: (Weighted), and Metric for ranking genes (t Test). Values represent the False Discovery Rate (-log**2**)  Supplementary Data 2
Genes (7): SLC35B4, HSPH1, TLNRD1, KLF10, TMEM106C, ADCY1, ARHGEF28

Column: 41467_2018_7987_MOESM5_ESM.xlsx-Gene-Sets-Unnamed_916
Caption: (Weighted), and Metric for ranking genes (t Test). Values represent the False Discovery Rate (-log**2**)  Supplementary Data 2
Genes (8): UAP1, SLC37A4, HAUS1, SNTA1, TMEM139, ENTPD6, RHOBTB1, MEST

Column: 41467_2018_7987_MOESM5_ESM.xlsx-Gene-Sets-Unnamed_917
Caption: (Weighted), and Metric for ranking genes (t Test). Values represent the False Discovery Rate (-log**2**)  Supplementary Data 2
Genes (8): SLC44A2, METTL16, PHLDA2, TMEM192, SNX15, RRS1, RHOBTB3, SMCO4

Column: 41467_2018_7987_MOESM5_ESM.xlsx-Gene-Sets-Unnamed_918
Caption: (Weighted), and Metric for ranking genes (t Test). Values represent the False Discovery Rate (-log**2**)  Supplementary Data 2
Genes (8): METTL2B, RHOF, SLC45A3, DDA1, SNX6, EIF1AD, TMEM205, HGSNAT

Column: 41467_2018_7987_MOESM5_ESM.xlsx-Gene-Sets-Unnamed_919
Caption: (Weighted), and Metric for ranking genes (t Test). Values represent the False Discovery Rate (-log**2**)  Supplementary Data 2
Genes (8): GASK1A, MFAP5, SLC46A1, RPP30, SOD3, TMEM33, HIKESHI, RHOT2

Column: 41467_2018_7987_MOESM5_ESM.xlsx-Gene-Sets-Unnamed_920
Caption: (Weighted), and Metric for ranking genes (t Test). Values represent the False Discovery Rate (-log**2**)  Supplementary Data 2
Genes (8): SLC4A10, TMEM40, PODXL, SORBS1, MELTF, SLC8A1, NAF1, RIMS2

Column: 41467_2018_7987_MOESM5_ESM.xlsx-Gene-Sets-Unnamed_921
Caption: (Weighted), and Metric for ranking genes (t Test). Values represent the False Discovery Rate (-log**2**)  Supplementary Data 2
Genes (8): MGAT2, PGK1, KCNN4, ADAMTSL4, TLCD4, RIMS3, SLC4A4, SOX4

Column: 41467_2018_7987_MOESM5_ESM.xlsx-Gene-Sets-Unnamed_922
Caption: (Weighted), and Metric for ranking genes (t Test). Values represent the False Discovery Rate (-log**2**)  Supplementary Data 2
Genes (7): CNP, TMEM97, RNASEH2A, C1orf52, FANCG, SPECC1, SLC7A1

Column: 41467_2018_7987_MOESM5_ESM.xlsx-Gene-Sets-Unnamed_923
Caption: (Weighted), and Metric for ranking genes (t Test). Values represent the False Discovery Rate (-log**2**)  Supplementary Data 2
Genes (5): SLC7A11, RNF150, TMEM98, ARF6, SARS2

Column: 41467_2018_7987_MOESM5_ESM.xlsx-Gene-Sets-Unnamed_924
Caption: (Weighted), and Metric for ranking genes (t Test). Values represent the False Discovery Rate (-log**2**)  Supplementary Data 2
Genes (6): SPINT2, SLC7A6, NDUFAF5, ARK2C, GPR15LG, TMTC2

Column: 41467_2018_7987_MOESM5_ESM.xlsx-Gene-Sets-Unnamed_925
Caption: (Weighted), and Metric for ranking genes (t Test). Values represent the False Discovery Rate (-log**2**)  Supplementary Data 2
Genes (5): SLFN13, REL, ABL1, RNF167, CHRM4

Column: 41467_2018_7987_MOESM5_ESM.xlsx-Gene-Sets-Unnamed_926
Caption: (Weighted), and Metric for ranking genes (t Test). Values represent the False Discovery Rate (-log**2**)  Supplementary Data 2
Genes (5): FSIP1, SLIT2, AGPAT2, RNF182, TNFAIP2

Column: 41467_2018_7987_MOESM5_ESM.xlsx-Gene-Sets-Unnamed_927
Caption: (Weighted), and Metric for ranking genes (t Test). Values represent the False Discovery Rate (-log**2**)  Supplementary Data 2
Genes (7): ITGA6, TRMT61A, SPON2, RNF207, HNRNPA0, SMN1, TNFRSF10B

Column: 41467_2018_7987_MOESM5_ESM.xlsx-Gene-Sets-Unnamed_928
Caption: (Weighted), and Metric for ranking genes (t Test). Values represent the False Discovery Rate (-log**2**)  Supplementary Data 2
Genes (6): CCDC137, SPP1, TIMCC, RNF34, TNFRSF12A, SMARCA1

Column: 41467_2018_7987_MOESM5_ESM.xlsx-Gene-Sets-Unnamed_929
Caption: (Weighted), and Metric for ranking genes (t Test). Values represent the False Discovery Rate (-log**2**)  Supplementary Data 2
Genes (8): KDR, SPRY1, CHID1, CHD1L, SMC2, RNF41, MGLL, TNNI2

Column: 41467_2018_7987_MOESM5_ESM.xlsx-Gene-Sets-Unnamed_930
Caption: (Weighted), and Metric for ranking genes (t Test). Values represent the False Discovery Rate (-log**2**)  Supplementary Data 2
Genes (8): SRGAP2, RNH1, TNPO2, SMC4, PMPCA, GSTM2, PNO1, MICAL2

Column: 41467_2018_7987_MOESM5_ESM.xlsx-Gene-Sets-Unnamed_931
Caption: (Weighted), and Metric for ranking genes (t Test). Values represent the False Discovery Rate (-log**2**)  Supplementary Data 2
Genes (7): RPS6KA5, RIOX2, DDX51, RO60, SMG7, HOXA10, TNPO3

Column: 41467_2018_7987_MOESM5_ESM.xlsx-Gene-Sets-Unnamed_932
Caption: (Weighted), and Metric for ranking genes (t Test). Values represent the False Discovery Rate (-log**2**)  Supplementary Data 2
Genes (6): RAD51C, MIS12, PRKCA, ST3GAL5, PLSCR1, TNS4

Column: 41467_2018_7987_MOESM5_ESM.xlsx-Gene-Sets-Unnamed_933
Caption: (Weighted), and Metric for ranking genes (t Test). Values represent the False Discovery Rate (-log**2**)  Supplementary Data 2
Genes (7): TP63, IDH3A, ARL1, MKI67, ST8SIA4, SNRPB, ALAD

Column: 41467_2018_7987_MOESM5_ESM.xlsx-Gene-Sets-Unnamed_934
Caption: (Weighted), and Metric for ranking genes (t Test). Values represent the False Discovery Rate (-log**2**)  Supplementary Data 2
Genes (8): STARD5, PXDC1, SNX24, EXOSC3, TPBG, MKKS, TMEM201, TCEA3

Column: 41467_2018_7987_MOESM5_ESM.xlsx-Gene-Sets-Unnamed_935
Caption: (Weighted), and Metric for ranking genes (t Test). Values represent the False Discovery Rate (-log**2**)  Supplementary Data 2
Genes (7): P4HA1, COX10, STAU2, SNX5, TPD52, MRE11, CENPU

Column: 41467_2018_7987_MOESM5_ESM.xlsx-Gene-Sets-Unnamed_936
Caption: (Weighted), and Metric for ranking genes (t Test). Values represent the False Discovery Rate (-log**2**)  Supplementary Data 2
Genes (8): TPRG1, DOCK1, STC2, PLEKHA1, RPL22L1, MLH1, SORBS3, RNPS1

Column: 41467_2018_7987_MOESM5_ESM.xlsx-Gene-Sets-Unnamed_937
Caption: (Weighted), and Metric for ranking genes (t Test). Values represent the False Discovery Rate (-log**2**)  Supplementary Data 2
Genes (8): KLF4, STEAP2, MLKL, TUBA1A, SORCS1, DNAJC2, TRIB3, RPL39L

Column: 41467_2018_7987_MOESM5_ESM.xlsx-Gene-Sets-Unnamed_938
Caption: (Weighted), and Metric for ranking genes (t Test). Values represent the False Discovery Rate (-log**2**)  Supplementary Data 2
Genes (7): PML, CKAP5, STK17B, RRBP1, MAFF, SOX13, LCOR

Column: 41467_2018_7987_MOESM5_ESM.xlsx-Gene-Sets-Unnamed_939
Caption: (Weighted), and Metric for ranking genes (t Test). Values represent the False Discovery Rate (-log**2**)  Supplementary Data 2
Genes (8): CASP8, MMD, SPAG1, LEPROT, RRM1, PARM1, TRIM2, STMN1

Column: 41467_2018_7987_MOESM5_ESM.xlsx-Gene-Sets-Unnamed_940
Caption: (Weighted), and Metric for ranking genes (t Test). Values represent the False Discovery Rate (-log**2**)  Supplementary Data 2
Genes (8): RRM2, SPAG5, MMEL1, TRIM29, GRK6, STX6, MKX, CTH

Column: 41467_2018_7987_MOESM5_ESM.xlsx-Gene-Sets-Unnamed_941
Caption: (Weighted), and Metric for ranking genes (t Test). Values represent the False Discovery Rate (-log**2**)  Supplementary Data 2
Genes (7): CRACD, MND1, SPARC, RTN1, TNFSF18, TRIOBP, GTF2E1

Column: 41467_2018_7987_MOESM5_ESM.xlsx-Gene-Sets-Unnamed_942
Caption: (Weighted), and Metric for ranking genes (t Test). Values represent the False Discovery Rate (-log**2**)  Supplementary Data 2
Genes (8): ADGRG6, RTN4R, TRIP6, MNS1, TSR2, SULT1A1, ADAMTSL3, SPARCL1

Column: 41467_2018_7987_MOESM5_ESM.xlsx-Gene-Sets-Unnamed_943
Caption: (Weighted), and Metric for ranking genes (t Test). Values represent the False Discovery Rate (-log**2**)  Supplementary Data 2
Genes (8): RPS8, MYD88, SPATA22, SYAP1, TSKU, SAE1, TRPS1, MORC2

Column: 41467_2018_7987_MOESM5_ESM.xlsx-Gene-Sets-Unnamed_944
Caption: (Weighted), and Metric for ranking genes (t Test). Values represent the False Discovery Rate (-log**2**)  Supplementary Data 2
Genes (7): SPATA6, CCT6A, SAMD1, RFWD3, KIF20B, TSGA10, SYNGR2

Column: 41467_2018_7987_MOESM5_ESM.xlsx-Gene-Sets-Unnamed_945
Caption: (Weighted), and Metric for ranking genes (t Test). Values represent the False Discovery Rate (-log**2**)  Supplementary Data 2
Genes (8): MPHOSPH6, DCLRE1B, TSPAN1, SAMD4A, CEP290, TACC2, ITGB1, SPC24

Column: 41467_2018_7987_MOESM5_ESM.xlsx-Gene-Sets-Unnamed_946
Caption: (Weighted), and Metric for ranking genes (t Test). Values represent the False Discovery Rate (-log**2**)  Supplementary Data 2
Genes (8): AVEN, PCGF5, SAMHD1, TAGLN2, TSPAN13, MPHOSPH9, PLXNC1, SPC25

Column: 41467_2018_7987_MOESM5_ESM.xlsx-Gene-Sets-Unnamed_947
Caption: (Weighted), and Metric for ranking genes (t Test). Values represent the False Discovery Rate (-log**2**)  Supplementary Data 2
Genes (8): SPCS3, PRPH2, PALS1, TARDBP, SCAMP4, WDR36, TSPAN14, CDR2

Column: 41467_2018_7987_MOESM5_ESM.xlsx-Gene-Sets-Unnamed_948
Caption: (Weighted), and Metric for ranking genes (t Test). Values represent the False Discovery Rate (-log**2**)  Supplementary Data 2
Genes (8): MPRIP, SCAPER, SPECC1L, TMEM185B, TAX1BP3, PAQR5, TNFRSF21, TSPAN4

Column: 41467_2018_7987_MOESM5_ESM.xlsx-Gene-Sets-Unnamed_949
Caption: (Weighted), and Metric for ranking genes (t Test). Values represent the False Discovery Rate (-log**2**)  Supplementary Data 2
Genes (7): TST, SCARA3, TBC1D19, NOLC1, CD99L2, SPIN3, MRPL1

Column: 41467_2018_7987_MOESM5_ESM.xlsx-Gene-Sets-Unnamed_950
Caption: (Weighted), and Metric for ranking genes (t Test). Values represent the False Discovery Rate (-log**2**)  Supplementary Data 2
Genes (8): PLOD1, TTC13, TCEA3, SENP1, SCHIP1, SPRED1, MRPL11, TIPE1

Column: 41467_2018_7987_MOESM5_ESM.xlsx-Gene-Sets-Unnamed_951
Caption: (Weighted), and Metric for ranking genes (t Test). Values represent the False Discovery Rate (-log**2**)  Supplementary Data 2
Genes (8): EXOSC2, MRPL12, TTC39C, RAPH1, SPRY4, TCEAL3, TMEM87A, SCLY

Column: 41467_2018_7987_MOESM5_ESM.xlsx-Gene-Sets-Unnamed_952
Caption: (Weighted), and Metric for ranking genes (t Test). Values represent the False Discovery Rate (-log**2**)  Supplementary Data 2
Genes (7): HNF1B, SPTA1, MRPL14, SDK1, TTC7A, BCAT1, QTRT2

Column: 41467_2018_7987_MOESM5_ESM.xlsx-Gene-Sets-Unnamed_953
Caption: (Weighted), and Metric for ranking genes (t Test). Values represent the False Discovery Rate (-log**2**)  Supplementary Data 2
Genes (8): TULP4, CETN2, SPTLC2, SLC25A15, CAVIN2, TCF4, MRPL16, EIF6

Column: 41467_2018_7987_MOESM5_ESM.xlsx-Gene-Sets-Unnamed_954
Caption: (Weighted), and Metric for ranking genes (t Test). Values represent the False Discovery Rate (-log**2**)  Supplementary Data 2
Genes (7): MRPL17, NME8, SAXO6, SQLE, SEC22C, IGF1R, RPS6KA2

Column: 41467_2018_7987_MOESM5_ESM.xlsx-Gene-Sets-Unnamed_955
Caption: (Weighted), and Metric for ranking genes (t Test). Values represent the False Discovery Rate (-log**2**)  Supplementary Data 2
Genes (8): RBM19, TXNIP, MRPL19, SEC24A, DDX31, SRGN, TMED3, DYNLT1

Column: 41467_2018_7987_MOESM5_ESM.xlsx-Gene-Sets-Unnamed_956
Caption: (Weighted), and Metric for ranking genes (t Test). Values represent the False Discovery Rate (-log**2**)  Supplementary Data 2
Genes (8): IFT22, HGH1, SRSF12, UBR5, TDRD7, BEX3, MRPL20, SEC61A2

Column: 41467_2018_7987_MOESM5_ESM.xlsx-Gene-Sets-Unnamed_957
Caption: (Weighted), and Metric for ranking genes (t Test). Values represent the False Discovery Rate (-log**2**)  Supplementary Data 2
Genes (8): SSBP1, MRPL28, UGT1A1, ZNF518B, SEC61B, TUBB4B, TUBB2A, TEF

Column: 41467_2018_7987_MOESM5_ESM.xlsx-Gene-Sets-Unnamed_958
Caption: (Weighted), and Metric for ranking genes (t Test). Values represent the False Discovery Rate (-log**2**)  Supplementary Data 2
Genes (8): TNS2, TAS2R41, SEMA4F, SSR3, UNC5B, MRPL3, ILF2, S1PR2

Column: 41467_2018_7987_MOESM5_ESM.xlsx-Gene-Sets-Unnamed_959
Caption: (Weighted), and Metric for ranking genes (t Test). Values represent the False Discovery Rate (-log**2**)  Supplementary Data 2
Genes (7): SSX2IP, MRPL35, TES, CSK, AHCY, SEMA5A, UNC93B1

Column: 41467_2018_7987_MOESM5_ESM.xlsx-Gene-Sets-Unnamed_960
Caption: (Weighted), and Metric for ranking genes (t Test). Values represent the False Discovery Rate (-log**2**)  Supplementary Data 2
Genes (8): ST3GAL3, CDKL5, MRPL39, ADCY1, UPP1, RNF207, TGFA, SERPINE1

Column: 41467_2018_7987_MOESM5_ESM.xlsx-Gene-Sets-Unnamed_961
Caption: (Weighted), and Metric for ranking genes (t Test). Values represent the False Discovery Rate (-log**2**)  Supplementary Data 2
Genes (8): MRPL52, TGFB1, USP31, ST3GAL6, ENTPD6, POM121, SERPINE2, GOLGA2

Column: 41467_2018_7987_MOESM5_ESM.xlsx-Gene-Sets-Unnamed_962
Caption: (Weighted), and Metric for ranking genes (t Test). Values represent the False Discovery Rate (-log**2**)  Supplementary Data 2
Genes (8): MRPL9, SERPINH1, PLSCR4, VARS2, EXOSC10, RRS1, TGFB2, ST6GAL2

Column: 41467_2018_7987_MOESM5_ESM.xlsx-Gene-Sets-Unnamed_963
Caption: (Weighted), and Metric for ranking genes (t Test). Values represent the False Discovery Rate (-log**2**)  Supplementary Data 2
Genes (8): TNFSF9, VAV3, PCGF2, EIF1AD, STAMBPL1, MRPS10, TGFBI, SERTAD4

Column: 41467_2018_7987_MOESM5_ESM.xlsx-Gene-Sets-Unnamed_964
Caption: (Weighted), and Metric for ranking genes (t Test). Values represent the False Discovery Rate (-log**2**)  Supplementary Data 2
Genes (8): VDR, MRPS15, SETD3, IER5L, TGM2, STARD8, NUDCD2, HIKESHI

Column: 41467_2018_7987_MOESM5_ESM.xlsx-Gene-Sets-Unnamed_965
Caption: (Weighted), and Metric for ranking genes (t Test). Values represent the False Discovery Rate (-log**2**)  Supplementary Data 2
Genes (7): PODXL, VEZF1, SFRP1, STC1, MRPS18A, PHLDB1, ENO3

Column: 41467_2018_7987_MOESM5_ESM.xlsx-Gene-Sets-Unnamed_966
Caption: (Weighted), and Metric for ranking genes (t Test). Values represent the False Discovery Rate (-log**2**)  Supplementary Data 2
Genes (8): MRPS22, THBS1, KCNN4, TRA2B, MAVS, USP31, ZBTB20, STC2

Column: 41467_2018_7987_MOESM5_ESM.xlsx-Gene-Sets-Unnamed_967
Caption: (Weighted), and Metric for ranking genes (t Test). Values represent the False Discovery Rate (-log**2**)  Supplementary Data 2
Genes (7): C1orf52, STIL, KBTBD2, MRPS23, LMNA, TIA1, SRSF11

Column: 41467_2018_7987_MOESM5_ESM.xlsx-Gene-Sets-Unnamed_968
Caption: (Weighted), and Metric for ranking genes (t Test). Values represent the False Discovery Rate (-log**2**)  Supplementary Data 2
Genes (7): STK10, MRPS30, SCAF11, ARF6, WDR59, NME4, ERI2

Column: 41467_2018_7987_MOESM5_ESM.xlsx-Gene-Sets-Unnamed_969
Caption: (Weighted), and Metric for ranking genes (t Test). Values represent the False Discovery Rate (-log**2**)  Supplementary Data 2
Genes (8): WDR6, SRSF5, STMN1, MRPS34, GPR15LG, NMRAL1, FOS, TIMP2

Column: 41467_2018_7987_MOESM5_ESM.xlsx-Gene-Sets-Unnamed_970
Caption: (Weighted), and Metric for ranking genes (t Test). Values represent the False Discovery Rate (-log**2**)  Supplementary Data 2
Genes (8): TINAG, POLR2D, CA12, MRPS5, SFXN1, TCF4, CFAP251, STRA6

Column: 41467_2018_7987_MOESM5_ESM.xlsx-Gene-Sets-Unnamed_971
Caption: (Weighted), and Metric for ranking genes (t Test). Values represent the False Discovery Rate (-log**2**)  Supplementary Data 2
Genes (8): YIPF2, TJP1, WRAP73, MRS2, STX11, SFXN2, ATP5MC1, REL

Column: 41467_2018_7987_MOESM5_ESM.xlsx-Gene-Sets-Unnamed_972
Caption: (Weighted), and Metric for ranking genes (t Test). Values represent the False Discovery Rate (-log**2**)  Supplementary Data 2
Genes (8): AGPAT2, STXBP6, TJP2, ZCCHC10, MSH2, PTEN, SGCD, NSD3

Column: 41467_2018_7987_MOESM5_ESM.xlsx-Gene-Sets-Unnamed_973
Caption: (Weighted), and Metric for ranking genes (t Test). Values represent the False Discovery Rate (-log**2**)  Supplementary Data 2
Genes (8): TTC28, SUV39H1, ARHGEF26, TRMT61A, XDH, ATP6V0E2, TK1, MSH6

Column: 41467_2018_7987_MOESM5_ESM.xlsx-Gene-Sets-Unnamed_974
Caption: (Weighted), and Metric for ranking genes (t Test). Values represent the False Discovery Rate (-log**2**)  Supplementary Data 2
Genes (7): TLK1, MSRB3, DTX4, SV2B, TIMCC, SAPCD2, SGK1

Column: 41467_2018_7987_MOESM5_ESM.xlsx-Gene-Sets-Unnamed_975
Caption: (Weighted), and Metric for ranking genes (t Test). Values represent the False Discovery Rate (-log**2**)  Supplementary Data 2
Genes (8): CHD1L, SGO2, TM4SF4, PA2G4, XPNPEP3, MSTO1, SVEP1, SGPL1

Column: 41467_2018_7987_MOESM5_ESM.xlsx-Gene-Sets-Unnamed_976
Caption: (Weighted), and Metric for ranking genes (t Test). Values represent the False Discovery Rate (-log**2**)  Supplementary Data 2
Genes (8): PMPCA, SH2D4A, PGM1, TM6SF1, EFCAB11, MAP3K20, MT1E, SVIP

Column: 41467_2018_7987_MOESM5_ESM.xlsx-Gene-Sets-Unnamed_977
Caption: (Weighted), and Metric for ranking genes (t Test). Values represent the False Discovery Rate (-log**2**)  Supplementary Data 2
Genes (8): SYDE1, TMCC3, DDX51, MEGF6, ZBED2, SH2D5, GOLT1B, MT1F

Column: 41467_2018_7987_MOESM5_ESM.xlsx-Gene-Sets-Unnamed_978
Caption: (Weighted), and Metric for ranking genes (t Test). Values represent the False Discovery Rate (-log**2**)  Supplementary Data 2
Genes (8): UHMK1, MT1G, RAD51C, ZBTB38, SYDE2, SH3RF1, TMEFF2, PELO

Column: 41467_2018_7987_MOESM5_ESM.xlsx-Gene-Sets-Unnamed_979
Caption: (Weighted), and Metric for ranking genes (t Test). Values represent the False Discovery Rate (-log**2**)  Supplementary Data 2
Genes (8): SYNJ2, MT1H, CDH18, IDH3A, ZBTB43, ANO6, CHRDL2, SH3TC1

Column: 41467_2018_7987_MOESM5_ESM.xlsx-Gene-Sets-Unnamed_980
Caption: (Weighted), and Metric for ranking genes (t Test). Values represent the False Discovery Rate (-log**2**)  Supplementary Data 2
Genes (8): SYTL4, CLTRN, ZBTB45, ADGRL1, MT1M, EXOSC3, SH3TC2, CAMKK2

Column: 41467_2018_7987_MOESM5_ESM.xlsx-Gene-Sets-Unnamed_981
Caption: (Weighted), and Metric for ranking genes (t Test). Values represent the False Discovery Rate (-log**2**)  Supplementary Data 2
Genes (8): NINL, TMEM38B, SORBS1, MT1X, COX10, TACC3, SHB, ZCCHC2

Column: 41467_2018_7987_MOESM5_ESM.xlsx-Gene-Sets-Unnamed_982
Caption: (Weighted), and Metric for ranking genes (t Test). Values represent the False Discovery Rate (-log**2**)  Supplementary Data 2
Genes (8): TMEM41A, EPCAM, MTERF3, PANX1, SHC4, ZDHHC20, PLEKHA1, POLR2L

Column: 41467_2018_7987_MOESM5_ESM.xlsx-Gene-Sets-Unnamed_983
Caption: (Weighted), and Metric for ranking genes (t Test). Values represent the False Discovery Rate (-log**2**)  Supplementary Data 2
Genes (8): RASD2, SHCBP1, TMEM43, LASP1, DNAJC2, ZDHHC23, MTF2, TAGLN

Column: 41467_2018_7987_MOESM5_ESM.xlsx-Gene-Sets-Unnamed_984
Caption: (Weighted), and Metric for ranking genes (t Test). Values represent the False Discovery Rate (-log**2**)  Supplementary Data 2
Genes (8): PTPN21, MACO1, TBC1D2, MTG1, MAFF, ZFP90, SHMT2, TAL1

Column: 41467_2018_7987_MOESM5_ESM.xlsx-Gene-Sets-Unnamed_985
Caption: (Weighted), and Metric for ranking genes (t Test). Values represent the False Discovery Rate (-log**2**)  Supplementary Data 2
Genes (7): CASP8, ZNF165, AGTRAP, TAP2, MTHFD1, TMPO, SIDT1

Column: 41467_2018_7987_MOESM5_ESM.xlsx-Gene-Sets-Unnamed_986
Caption: (Weighted), and Metric for ranking genes (t Test). Values represent the False Discovery Rate (-log**2**)  Supplementary Data 2
Genes (7): SIM2, TMPRSS2, ZNF185, CTH, POP7, MTHFD2, VEGFB

Column: 41467_2018_7987_MOESM5_ESM.xlsx-Gene-Sets-Unnamed_987
Caption: (Weighted), and Metric for ranking genes (t Test). Values represent the False Discovery Rate (-log**2**)  Supplementary Data 2
Genes (8): SIRT6, ZNF264, TNFSF18, TBC1D1, MTFP1, MPHOSPH6, FUCA2, TMSB10

Column: 41467_2018_7987_MOESM5_ESM.xlsx-Gene-Sets-Unnamed_988
Caption: (Weighted), and Metric for ranking genes (t Test). Values represent the False Discovery Rate (-log**2**)  Supplementary Data 2
Genes (8): TSR2, TMEM214, SKP2, MTPN, TMSB4X, TBC1D12, ZNF395, RNASEH2A

Column: 41467_2018_7987_MOESM5_ESM.xlsx-Gene-Sets-Unnamed_989
Caption: (Weighted), and Metric for ranking genes (t Test). Values represent the False Discovery Rate (-log**2**)  Supplementary Data 2
Genes (8): SLC10A2, MTX3, CHST14, TBC1D24, RPS8, TNFAIP1, ZNF397, NCDN

Column: 41467_2018_7987_MOESM5_ESM.xlsx-Gene-Sets-Unnamed_990
Caption: (Weighted), and Metric for ranking genes (t Test). Values represent the False Discovery Rate (-log**2**)  Supplementary Data 2
Genes (7): SLC16A6, TNFAIP3, TBXA2R, ZNF420, ERLEC1, CCT6A, MYADM

Column: 41467_2018_7987_MOESM5_ESM.xlsx-Gene-Sets-Unnamed_991
Caption: (Weighted), and Metric for ranking genes (t Test). Values represent the False Discovery Rate (-log**2**)  Supplementary Data 2
Genes (8): SERPINB9, TNFAIP8, TCEAL2, MYBL1, ZNF462, PKDCC, SLC1A3, DCLRE1B

Column: 41467_2018_7987_MOESM5_ESM.xlsx-Gene-Sets-Unnamed_992
Caption: (Weighted), and Metric for ranking genes (t Test). Values represent the False Discovery Rate (-log**2**)  Supplementary Data 2
Genes (8): TNFRSF12A, FHL2, SLC1A4, B4GALT1, ZNF519, TCEAL3, MYBL2, TMEM144

Column: 41467_2018_7987_MOESM5_ESM.xlsx-Gene-Sets-Unnamed_993
Caption: (Weighted), and Metric for ranking genes (t Test). Values represent the False Discovery Rate (-log**2**)  Supplementary Data 2
Genes (8): AADAT, ACOT7, AVEN, SLC20A1, TNFRSF19, ZNF573, TCF19, MYH10

Column: 41467_2018_7987_MOESM5_ESM.xlsx-Gene-Sets-Unnamed_994
Caption: (Weighted), and Metric for ranking genes (t Test). Values represent the False Discovery Rate (-log**2**)  Supplementary Data 2
Genes (8): MYO19, WDR41, ZNF587, TCF7L1, LARP4, SLC25A15, TNS1, CDR2

Column: 41467_2018_7987_MOESM5_ESM.xlsx-Gene-Sets-Unnamed_995
Caption: (Weighted), and Metric for ranking genes (t Test). Values represent the False Discovery Rate (-log**2**)  Supplementary Data 2
Genes (7): GABRE, SLC25A25, ZNF83, SLC12A7, TCOF1, TMEM185B, TNS3

Column: 41467_2018_7987_MOESM5_ESM.xlsx-Gene-Sets-Unnamed_996
Caption: (Weighted), and Metric for ranking genes (t Test). Values represent the False Discovery Rate (-log**2**)  Supplementary Data 2
Genes (8): NOLC1, ROBO2, ZSCAN16, NAGK, HS3ST3B1, DYNLT2, TOB2, SLC25A29

Column: 41467_2018_7987_MOESM5_ESM.xlsx-Gene-Sets-Unnamed_997
Caption: (Weighted), and Metric for ranking genes (t Test). Values represent the False Discovery Rate (-log**2**)  Supplementary Data 2
Genes (7): NANS, SLC25A37, TDRKH, TOP2A, USP14, TIPE1, FCGRT

Column: 41467_2018_7987_MOESM5_ESM.xlsx-Gene-Sets-Unnamed_998
Caption: (Weighted), and Metric for ranking genes (t Test). Values represent the False Discovery Rate (-log**2**)  Supplementary Data 2
Genes (7): SLC2A14, RAPH1, TPM4, CREB3L2, NAP1L5, NUDCD1, TEAD1

Column: 41467_2018_7987_MOESM5_ESM.xlsx-Gene-Sets-Unnamed_999
Caption: (Weighted), and Metric for ranking genes (t Test). Values represent the False Discovery Rate (-log**2**)  Supplementary Data 2
Genes (7): TEAD4, PGRMC2, SLC2A3, TPR, QTRT2, NAA15, CEP89

Column: 41467_2018_7987_MOESM5_ESM.xlsx-Gene-Sets-Unnamed_1000
Caption: (Weighted), and Metric for ranking genes (t Test). Values represent the False Discovery Rate (-log**2**)  Supplementary Data 2
Genes (7): MAPK10, RPP25, TREML4, TELO2, SLC35B4, EIF6, NARS2

Column: 41467_2018_7987_MOESM5_ESM.xlsx-Gene-Sets-Unnamed_1001
Caption: (Weighted), and Metric for ranking genes (t Test). Values represent the False Discovery Rate (-log**2**)  Supplementary Data 2
Genes (6): UBE2T, TFDP1, TCEAL7, NASP, SAXO6, SLC37A4

Column: 41467_2018_7987_MOESM5_ESM.xlsx-Gene-Sets-Unnamed_1002
Caption: (Weighted), and Metric for ranking genes (t Test). Values represent the False Discovery Rate (-log**2**)  Supplementary Data 2
Genes (7): STAT1, DDX31, TGFB2, MTAP, SLC44A2, NAT10, TRIM24

Column: 41467_2018_7987_MOESM5_ESM.xlsx-Gene-Sets-Unnamed_1003
Caption: (Weighted), and Metric for ranking genes (t Test). Values represent the False Discovery Rate (-log**2**)  Supplementary Data 2
Genes (6): TGM2, PFKFB4, BEX3, SLC45A3, INTS7, TRIM3

Column: 41467_2018_7987_MOESM5_ESM.xlsx-Gene-Sets-Unnamed_1004
Caption: (Weighted), and Metric for ranking genes (t Test). Values represent the False Discovery Rate (-log**2**)  Supplementary Data 2
Genes (5): ZNF518B, TRIM44, SLC46A1, NAV1, THBS1

Column: 41467_2018_7987_MOESM5_ESM.xlsx-Gene-Sets-Unnamed_1005
Caption: (Weighted), and Metric for ranking genes (t Test). Values represent the False Discovery Rate (-log**2**)  Supplementary Data 2
Genes (7): TAS2R41, TRIM7, CNTNAP1, SLC4A10, ERI1, NAV3, SRSF2

Column: 41467_2018_7987_MOESM5_ESM.xlsx-Gene-Sets-Unnamed_1006
Caption: (Weighted), and Metric for ranking genes (t Test). Values represent the False Discovery Rate (-log**2**)  Supplementary Data 2
Genes (7): CSK, NBPF11, SLC4A4, CIAO2A, TRIP6, THSD4, PDGFD

Column: 41467_2018_7987_MOESM5_ESM.xlsx-Gene-Sets-Unnamed_1007
Caption: (Weighted), and Metric for ranking genes (t Test). Values represent the False Discovery Rate (-log**2**)  Supplementary Data 2
Genes (6): AP3S1, NCBP1, CDKL5, PPRC1, TICAM2, SLC7A1

Column: 41467_2018_7987_MOESM5_ESM.xlsx-Gene-Sets-Unnamed_1008
Caption: (Weighted), and Metric for ranking genes (t Test). Values represent the False Discovery Rate (-log**2**)  Supplementary Data 2
Genes (6): SLC7A11, NCKAP1, SLC25A16, POM121, KCND3, TIMELESS

Column: 41467_2018_7987_MOESM5_ESM.xlsx-Gene-Sets-Unnamed_1009
Caption: (Weighted), and Metric for ranking genes (t Test). Values represent the False Discovery Rate (-log**2**)  Supplementary Data 2
Genes (6): NCLN, EXOSC10, ITM2C, SLC7A6, KPRP, TIMM10

Column: 41467_2018_7987_MOESM5_ESM.xlsx-Gene-Sets-Unnamed_1010
Caption: (Weighted), and Metric for ranking genes (t Test). Values represent the False Discovery Rate (-log**2**)  Supplementary Data 2
Genes (7): TINAGL1, NDE1, SLFN13, BNIP3L, TRPM7, IDH2, TNFSF9
